Paper: PMC11258126
Gene lists read by software from the paper's tables and supplementary files (Rummagene). Names were converted to human gene symbols, whatever the organism studied; row order is not kept.

Column: 41467_2024_50380_MOESM6_ESM.xlsx-figure_3c-term; 41467_2024_50380_MOESM6_ESM.xlsx-figure_4e-term
Genes (292): AFF1 AGO1 AGO2 ARID1B ARID2 ARID3A ARNT ASH1L ASH2L ATF2 ATF3 ATF4 ATF7 BACH1 BATF BCL11A BCL3 BCOR BHLHE40 BMI1 BRCA1 BRD4 BRD9 CBFA2T2 CBFA2T3 CBFB CBX1 CBX2 CBX3 CBX5 CBX8 CC2D1A CCAR2 CEBPB CHAMP1 CHD1 CHD4 CHD7 CLOCK CREB1 CREB3L1 CREM CTBP1 CTCF CUX1 DACH1 DEAF1 DNMT1 DPF2 E2F1 E2F4 E2F6 E2F7 E2F8 E4F1 EBF1 EED EGR1 EHMT2 ELF1 ELF4 ELK1 EMSY EP300 EP400 ESR1 ESRRA ETS1 ETV4 ETV6 EZH2 FIP1L1 FOS FOSL1 FOSL2 FOXA1 FOXA2 FOXK2 FOXM1 FUS GABPA GABPB1 GATA1 GATA2 GATA3 GATA4 GATAD2A GATAD2B GMEB1 HCFC1 HDAC1 HDAC2 HDAC6 HES1 HMBOX1 HNF1A HNF4A HNF4G HNRNPH1 HNRNPK HNRNPL HNRNPLL HNRNPUL1 IKZF1 IKZF2 IRF1 IRF2 IRF3 IRF4 IRF5 JUN JUNB JUND KDM1A KDM4A KDM4B KDM5A KDM5B KLF16 KLF5 L3MBTL2 LCORL LEF1 MAFF MAFK MAX MBD2 MEF2A MEF2B MEF2C MEIS2 MGA MITF MLLT1 MNT MTA1 MTA2 MTA3 MXI1 MYBL2 MYC MYNN NANOG NBN NCOA1 NCOA2 NCOA6 NCOR1 NEUROD1 NFATC1 NFATC3 NFE2 NFE2L2 NFIB NFIC NFRKB NFXL1 NFYA NFYB NR2C1 NR2C2 NR2F1 NR2F2 NR2F6 NR3C1 NRF1 PAX5 PBX3 PCBP1 PCBP2 PHF20 PHF21A PHF8 PKNOX1 PML POLR2A POLR2G POU2F2 PRDM10 PRPF4 PTBP1 RAD21 RAD51 RB1 RBBP5 RBFOX2 RBM14 RBM22 RBM25 RBM34 RBM39 RCOR1 RELB REST RFX1 RFX5 RLF RNF2 RUNX1 RUNX3 RXRA SAFB SAP30 SETDB1 SIN3A SIN3B SIX5 SKI SKIL SMAD1 SMAD5 SMARCA4 SMARCA5 SMARCB1 SMARCC2 SMARCE1 SMC3 SOX13 SOX6 SP1 SPI1 SREBF1 SREBF2 SRF SRSF4 STAT1 STAT3 STAT5A SUZ12 TAF1 TAF15 TAF7 TAF9B TAL1 TBL1XR1 TBP TBX21 TBX3 TCF12 TCF7 TCF7L2 TEAD4 TFAP4 THAP1 TRIM22 TRIM24 TRIM28 U2AF1 U2AF2 UBTF USF1 USF2 WRNIP1 XRCC5 YY1 ZBED1 ZBTB11 ZBTB2 ZBTB33 ZBTB40 ZBTB5 ZBTB7A ZBTB7B ZEB1 ZEB2 ZFP91 ZFX ZHX1 ZHX2 ZKSCAN1 ZMYM3 ZNF143 ZNF184 ZNF207 ZNF217 ZNF24 ZNF282 ZNF316 ZNF318 ZNF384 ZNF407 ZNF444 ZNF507 ZNF512B ZNF574 ZNF579 ZNF592 ZNF639 ZNF687 ZNF830 ZSCAN29 ZZZ3

Column: 41467_2024_50380_MOESM6_ESM.xlsx-figure_7b-Gene
Genes (1155): A2ML1 AADACL4 AARS2 ABCA7 ABCC2 ABCC3 ABHD17A ABHD4 ABI3 ABT1 ABTB3 ACAA1 ACACB ACAD8 ACBD3 ACER1 ACHE ACIN1 ACRBP ACSBG2 ACSF2 ACSM4 ACTL6B ACVR2B ADA ADAM10 ADAM15 ADAM32 ADAM9 ADAMTSL5 ADAR ADAT3 ADIPOR1 ADIRF ADORA1 ADORA2B AGFG2 AGMAT AGTRAP AHSG AICDA AIFM2 AJUBA AK1 AKAP3 ALDH9A1 ALKBH2 ALKBH7 AMFR AMH AMIGO2 AMZ1 ANGPTL7 ANKRD40 ANO2 ANP32A ANTXR2 ANXA2 AP1G2 AP1S1 AP3D1 AP4M1 APC2 APCDD1L APLNR APOBEC1 AQP10 ARHGEF2 ARID3A ARL11 ARL14EP ARL5C ARL8A ARRDC5 ARVCF ASB8 ASH1L ASH2L ASPM ASPNAT ATN1 ATP6V1G3 ATP8B2 ATP8B3 AZU1 BAG4 BBLN BBS2 BCAT1 BCL2L2 BCL2L2-PABPN1 BCL6 BDH1 BGLAP BHLHE41 BID BLK BLOC1S2 BMP7 BMPR1A BNIP2 BPHL BRAT1 BRF2 BTBD18 BTBD2 BTN1A1 BTN2A1 BTN2A2 BTN3A1 BTN3A2 BTN3A3 BTRC C12orf57 C14orf119 C14orf93 C19orf25 C1R C1RL C1S C1orf167 C1orf53 C22orf39 C3 C3AR1 C5 CAB39L CACNA1G CACNB1 CALCOCO2 CALCRL CAPN11 CAPNS2 CAPS CARD11 CASC3 CASP9 CASZ1 CATSPERD CBX1 CCAR1 CCDC144A CCNB2 CCND2 CCR7 CCR8 CD163L1 CD27 CD4 CD70 CD9 CDADC1 CDC27 CDC45 CDC5L CDC6 CDCA3 CDH24 CDK12 CDK5RAP2 CDK5RAP3 CDK9 CELA2A CELA2B CENPV CEP19 CERCAM CES1 CETP CFAP107 CFD CHAD CHD4 CHRNB2 CHST12 CHUK CIRBP CIROZ CISD3 CIZ1 CKS1B CLCN6 CLDN15 CLDN5 CLEC4A CLEC4C CLEC6A CLK2 CLP1 CLPP CLSTN3 CLTCL1 CNN2 CNOT12 CNPY4 CNTRL COBL COL13A1 COL1A1 COL3A1 COMT COPS3 COPS6 COPS7A COPZ2 COQ4 CORO1C CORO2B COX15 CPLX1 CPN1 CPNE2 CRAT CRB1 CRB3 CRYGS CSF3 CSNK1G2 CSRNP1 CSRP1 CTBP1 CTCFL CTDSPL CTNND1 CTRC CTSB CTSC CTSZ CUTC CWC25 CWF19L1 CX3CR1 CYB5R1 DAB2IP DAD1 DAO DAP3 DAZAP1 DCST1 DCST2 DDC DDHD2 DDI2 DDX21 DDX50 DENND1B DENND1C DGCR2 DGCR6 DGCR8 DGKG DGKQ DHRS2 DHRS3 DHRS4 DHRS4L2 DLEC1 DLEU7 DLG1 DLX3 DLX4 DNAI7 DNAJC16 DNM1 DNMBP DOLK DOLPP1 DOT1L DPM2 DPM3 DRAXIN DRC5 DUS3L DYNC2I2 DYNLT2B DYRK4 EBPL ECI2 EEIG1 EFCAB13 EFHD2 EFNA1 EFNA2 EFNA3 EFNA4 EFS EIF3B EIF4A2 EIF4EBP1 EIF4EBP2 ELANE ELF3 ELFN1 EME1 EMG1 ENAH ENDOG ENDOU ENG ENO2 ENTPD7 ENTREP3 EPHB4 EPHX1 EPN3 EPO ERBB2 ERLIN1 ERLIN2 ETV5 EXOG EXOSC10 F13B FAM117A FAM167A FAM217A FAM25A FAM50B FAM53A FAM78B FAM81A FAM86B1 FAM86B2 FAM90A1 FBLIM1 FBXL20 FBXO2 FBXO24 FBXO44 FBXO45 FBXO47 FBXO6 FBXW2 FDFT1 FDPS FERRY3 FETUB FGF23 FGF5 FGFR1 FGFR3 FGFRL1 FHAD1 FICD FIGNL1 FIS1 FITM2 FLAD1 FLCN FOXB1 FOXJ2 FOXM1 FPGS FSTL3 FUT3 FUT5 FUT6 GABRA5 GABRB3 GABRG3 GADD45B GAK GAL3ST4 GAMT GAPDH GATA4 GBA1 GCNT3 GDAP1L1 GIGYF1 GIP GJC3 GJD3 GLB1L2 GLB1L3 GLCE GLE1 GLUD1 GMDS GNA12 GNAO1 GNAS GNB1L GNB2 GNB3 GNGT2 GOLGA2 GOLGA8M GON4L GORASP1 GOT1 GP1BB GPC2 GPR108 GPR162 GPR37L1 GPX4 GRB10 GRB7 GRID1 GRIN3B GRM5 GSDMA GSDMB GSN GTF2A2 GTF2F1 GTPBP2 GULP1 H1-2 H1-3 H1-4 H2AC11 H2AC12 H2AC4 H2AC6 H2BC11 H2BC12 H2BC3 H2BC5 H2BC9 H3-3A H3C1 H3C2 H3C3 H3C4 H3C6 H3C7 H3C8 H4C1 H4C2 H4C3 H4C4 H4C5 H4C8 H4C9 HAUS3 HAUS4 HAX1 HCN3 HDAC7 HERC2 HERPUD1 HFE HIF1AN HIRA HK1 HKDC1 HMGN4 HNF4A HOMEZ HOXB13 HOXB2 HOXB3 HOXB4 HOXB5 HOXB6 HOXB7 HOXB8 HOXB9 HRG HSD11B1L HSP90AB1 HTRA4 IDUA IER5L IFFO1 IFT52 IGF2BP1 IGF2BP2 IGFBP4 IGFN1 IGSF9B IKZF1 IKZF3 IL6R ING4 INTS1 IPO9 IQCE IRAG2 ISCU ITGA3 ITGB3 ITPKB IZUMO4 JAM3 JPH2 JPH4 JSRP1 KAT7 KAZALD1 KAZN KCNN3 KCNRG KDM4B KDM5B KHSRP KIAA2013 KIF23 KISS1R KLF16 KLHL12 KNG1 KPNA3 KPNB1 KRAS KRTCAP2 L3MBTL1 LAD1 LAG3 LAMTOR2 LAMTOR4 LASP1 LBR LCN2 LDB3 LDHAL6B LEFTY1 LENEP LETM1 LETM2 LFNG LGR6 LHX6 LHX9 LIN9 LMNA LMNB2 LMOD1 LMX1A LONP1 LONRF1 LPAR5 LPCAT2 LPCAT3 LRCH4 LRP10 LRRC20 LRRC23 LRRC46 LRRC59 LRRC73 LRRC8A LRSAM1 LSM1 LSM7 LTBR LUC7L3 LZTS2 M6PR MACROH2A2 MAD1L1 MAD2L1BP MAD2L2 MAEA MAFK MASP1 MASP2 MBD3 MBLAC1 MCM7 MED1 MED16 MED19 MED24 MED9 MEGF9 MEPCE MEX3A MEX3D MFAP5 MFN2 MGST3 MICAL3 MICALL2 MIDN MIEN1 MIIP MISP MIXL1 MKNK2 MLF2 MLLT1 MLLT6 MLNR MMP14 MMP2 MMRN2 MOB3A MOGAT3 MORN5 MOSPD3 MPPED2 MPRIP MRPL10 MRPL14 MRPL27 MRPL40 MRPL43 MRPL51 MRPL52 MRPS18A MRRF MSL1 MSTO1 MT1A MT1B MT1F MT1G MT1X MT2A MT3 MTHFR MTMR9 MTOR MTX1 MUC1 MUC12 MUC17 MUC20 MUC4 MXD4 MYBL2 MYCBPAP MYD88 MYH7 MYL10 MYL4 MYL5 MYLK4 MYO1E NAIF1 NANOG NANOGNB NAT16 NAV1 NCAPD2 NCAPD3 NCBP2 NCOR1 NDUFA11 NDUFA8 NDUFA9 NDUFB8 NDUFS7 NECAP1 NEIL2 NEK7 NELFA NELFCD NEUROD2 NFE2L1 NFKBIE NGDN NGFR NICOL1 NKX2-3 NLRC5 NME1 NODAL NOP2 NOX5 NPEPL1 NPEPPS NPFFR1 NPPA NPPB NQO2 NR1D1 NRTN NT5M NTF3 NUDT1 NUDT21 NUP188 NUP93 NUTM2A NUTM2D NXPH3 NYAP1 OAZ1 OCA2 ODF2 OGFOD1 ONECUT3 OPCML OPN4 OR6J1 OR9Q1 ORMDL3 OSBPL7 OSER1 OXA1L OXSR1 P2RX3 PABPN1 PAK2 PALD1 PALM PAQR5 PAQR6 PARP1 PARP11 PAX2 PBXIP1 PCED1B PCGF2 PCGF3 PCK2 PCOLCE PCSK4 PCYT1A PDE6B PDK2 PDZD7 PEX26 PEX5 PFKM PGAP3 PHB1 PHB2 PHC1 PHF11 PHF19 PHLDA3 PHOSPHO1 PHYHD1 PIANP PIGL PIGX PIGZ PILRA PILRB PIP4K2B PIP5KL1 PKD2L1 PKIG PKLR PKN3 PKP1 PLCD1 PLD6 PLEKHA2 PLEKHG6 PLEKHJ1 PLEKHM2 PLIN3 PLK5 PLOD1 PLOD3 PLXDC1 PMEPA1 PMF1 PMVK PNMT PNPO POLH POLN POLR1C POLR2E POM121L2 POP7 PPA1 PPFIA4 PPP1R12B PPP1R1B PPP1R35 PPP1R3E PPP1R9B PRDM4 PRDM8 PRKG2 PRMT5 PRMT8 PRODH PRP4K PRR15L PRR22 PRSS16 PRSS57 PRTN3 PSEN2 PSMB3 PSMB5 PSMD3 PSMD5 PSME3IP1 PSMG3 PSMG4 PSPN PTBP1 PTGES2 PTGS1 PTMS PTPN6 PTPN7 PTPRC PTPRS PTPRT PTRH1 PVRIG PWP1 PXDC1 PYCR2 PYGO2 R3HDM4 R3HDML RAB11FIP1 RAB14 RAB22A RAB25 RAB38 RABIF RAD51AP1 RAE1 RANBP1 RANBP3 RAPGEF3 RAPGEFL1 RARA RASD1 RASGEF1B RASSF8 RBM18 RBM23 RBM38 RBP5 RCBTB1 REEP6 REM2 REXO1 RFC4 RFX2 RHNO1 RIMKLB RIPK1 RIT1 RNASEH2B RNF111 RNF168 RNF212 RNF4 RNPEP RPAP3 RPL12 RPL19 RPL23 RPL36 RPL39L RPLP1 RPS15 RPSA RSAD1 RSPH9 RSPRY1 RTN4RL2 RUNX2 RUSC1 RXRG SAFB SAFB2 SAMD14 SAP25 SAR1A SART3 SBNO2 SCAMP3 SCAMP4 SCD SCGN SCN10A SCN11A SCN5A SCNN1A SCRN2 SDE2 SDK1 SEC31B SELPLG SEMA4A SEMA4G SENP1 SENP2 SENP5 SERINC3 SERPINB1 SERPINB6 SERPINB9 SERPINE1 SERPING1 SET SETDB2 SF3A2 SFXN3 SGCA SGK2 SH2D3A SH2D3C SH3GLB2 SHC1 SHE SHISA4 SKAP1 SLBP SLC12A3 SLC12A9 SLC17A1 SLC17A3 SLC22A13 SLC22A14 SLC22A17 SLC22A23 SLC25A1 SLC25A23 SLC25A25 SLC25A28 SLC25A34 SLC25A38 SLC25A41 SLC25A44 SLC26A1 SLC27A4 SLC29A1 SLC2A14 SLC2A3 SLC35B1 SLC35B2 SLC35G5 SLC38A2 SLC38A4 SLC43A1 SLC43A3 SLC48A1 SLC50A1 SLC51A SLC6A2 SLC7A7 SLC7A8 SLTM SMCO1 SMTNL1 SNCG SNF8 SNX11 SNX8 SP2 SP6 SPACDR SPAG9 SPATA20 SPATS1 SPDYE3 SPEN SPESP1 SPMAP1 SPON2 SPOP SPRYD7 SPSB2 SPTAN1 SRGN SRM SRP9 SRRT SRSF6 SSH1 SSPN SSR2 SSRP1 ST6GAL1 ST6GALNAC4 ST6GALNAC6 STAC2 STAG3 STAR STARD3 STK11 STOM STOX1 STX16 STXBP1 SUPT3H SUPV3L1 SVOP SWI5 SYT11 SYT2 TAC4 TACC1 TACC3 TACR2 TAF6 TANGO2 TAPBPL TARDBP TBC1D13 TBC1D26 TBCCD1 TBKBP1 TBX1 TBX21 TCAP TCF3 TDRD10 TEAD4 TFPI TFR2 TFRC THBS3 THRA THTPA THYN1 TICAM1 TIMM10 TIMM13 TIMM17A TJAP1 TLE3 TLX1 TM2D2 TM4SF19 TMCO1 TMEM106C TMEM129 TMEM151B TMEM175 TMEM183A TMEM184A TMEM259 TMEM51 TMEM63A TMEM63B TMEM82 TMEM92 TMPRSS9 TMX2 TNFRSF13B TNFRSF1A TNFRSF1B TNFRSF8 TNFSF14 TNFSF9 TNK2 TNNI1 TNNT2 TNS4 TOB1 TOP2A TOR2A TOX2 TPI1 TRA2B TRAF1 TRIM13 TRIM16 TRIM38 TRIM4 TRIM46 TRIM56 TRIP10 TRIP6 TRMT2A TRPV2 TRUB2 TSC22D4 TSPAN15 TSPAN9 TTC16 TTC19 TTC21A TTLL11 TTLL6 TTPAL TTYH3 TUBA8 TUBB1 TUBB2A TUBB2B TUBB4A TULP3 TXNRD2 TYR TYSND1 UBB UBE2L6 UBE2Q1 UBE2T UBE2Z UBIAD1 UBQLN4 UBXN7 UCK2 UFSP1 UNG UQCR11 URM1 USP18 USP30 USP5 UVSSA VAMP1 VAPB VAV1 VDR VEGFA VGF VILL VMAC VPS13D VPS26A VPS26B VWC2 VWF WDR18 WDR48 WDR53 WIPF2 WNT8B WRNIP1 XKR6 XPO5 XYLB XYLT2 YIPF3 YPEL4 YY1AP1 ZBP1 ZBTB41 ZBTB7B ZCWPW1 ZDHHC12 ZDHHC19 ZDHHC5 ZDHHC8 ZER1 ZFHX2 ZFYVE28 ZKSCAN1 ZNF184 ZNF286A ZNF287 ZNF3 ZNF322 ZNF384 ZNF391 ZNF624 ZNF652 ZNF703 ZNF705A ZNF79 ZNHIT1 ZPBP ZSCAN21 ZSWIM7

Column: 41467_2024_50380_MOESM6_ESM.xlsx-figure_s9-Boxplots; 41467_2024_50380_MOESM6_ESM.xlsx-figure_s9-t-test
Genes (11): AGTRAP AMIGO2 ANXA2 C12orf57 C1S C1orf53 CERCAM CTSB GCNT3 HKDC1 IGFBP4
